Paper: PMC4924679
Gene lists read by software from the paper's tables and supplementary files (Rummagene). Names were converted to human gene symbols, whatever the organism studied; row order is not kept.

Column: oncotarget-07-13797-s003.xls-exported_analyses_gene_centric-rownames_data
Caption: PC9/CYF10 cells (C1 and C2) and 47 genes that were downregulated (Figure 1C and **Supplementary Table S2**)
Genes (122): ADAMTS12 ADRB2 AGR2 AKAP12 ALCAM ALDH1A3 ANAPC13 ANKLE2 APOBEC3F ATF4 ATG3 ATP1B3 AXL C5orf15 CARS1 CCNA2 CD63 CDCA7 CETN2 CKAP4 CMSS1 CNBP COL13A1 COL6A1 COX11 CREB3L2 CSE1L CSF1 CTNNAL1 DCBLD2 DCTPP1 EFNB1 EGFR EID1 ELFN2 EPB41L2 EPS8L1 FAM162A FEN1 GALNT6 GDPD3 GINS2 GINS4 GMPPA GRHL1 HILPDA HMGB2 ID1 ID3 INHBB ITGA6 JAG1 KRT18 KRT23 KRT8 KRT81 LAMC1 LIMCH1 LMNB1 LOXL2 MAP3K3 MB MCM2 MCM3 MCM4 MELTF MRPS22 MYEOV NCCRP1 NDUFB8 NNT NOTCH2 NUP160 PADI1 PAM PCDH7 PDLIM5 PEBP1 PLAT PLEK2 PLOD2 POLE3 PPP1CC PRPS2 PRSS8 PSIP1 PTDSS1 PYM1 RETSAT RFC2 RFC4 RNF181 RPA1 RUVBL1 S100P SCRN1 SFRP1 SHMT2 SLC16A1 SLC37A1 SMIM14 SND1 SNU13 SORD SPOCK1 SREBF2 STMN1 TGFBI TMBIM1 TMEM139 TMEM14B TMEM171 TMPRSS13 TNIK TOM1 TRIP13 TUBB6 TYMS UNG UTP4 WWTR1 ZWINT
